Paper: PMC3229301
Gene lists read by software from the paper's tables and supplementary files (Rummagene). Names were converted to human gene symbols, whatever the organism studied; row order is not kept.

Column: v1.xml-Table_1-Unnamed_0
Genes (13): CLC, IGFBP4, S1PR2, HSPB3, COX6A2, CPM, HBZ, TNNT2, MGLL, KRT77, CSRP3, BDKRB2, CAV3
